Paper: PMC7649528
Source: Rummagene, which extracts columns of genes from supplementary tables. Genes are given as human symbols even where the study used another organism, and not in the table's order.

Column: mmc3.xlsx-ccRCC_drive_gene_final-Gena_name
Genes (40): ANPEP AP5M1 BAP1 COL11A1 CSMD3 DNHD1 ELOC FAT3 FPGT GRB7 KCNMA1 KDM5C KEAP1 KMT2C KRT32 LMAN2L M6PR MLLT10 MSGN1 MTOR MUC4 NLRP12 NRXN1 OR4C13 PBRM1 PIEZO2 PIK3CA PTEN RPL14 SETD2 TET2 TP53 TRRAP VHL VMO1 WDFY3 YIPF3 ZFHX4 ZNF469 ZNF536
